Paper: PMC2949831
Gene lists read by software from the paper's tables and supplementary files (Rummagene). Names were converted to human gene symbols, whatever the organism studied; row order is not kept.

Column: 1743-422X-7-223.nxml--Fragments
Caption: to induce prokaryotic expression of the full UL26 gene, we expressed a fragment of **1**  Sequences of the primers used in this studyUL26cF1F2F3F2-1F2-2F2-3F4F5F6F7F8F9F10F11F12F13F14
Genes (10): ATP5PF F8 F7 F2 F10 F11 F5 F9 F12 F3
